Gene lists read by software from the paper's tables and supplementary files (Rummagene). Names were converted to human gene symbols, whatever the organism studied; row order is not kept.

Genes (790): GMFB, NID2, H6PD, TNFSF15, FKBP10, CYP7B1, TNFSF10, MAOB, UBE2C, TSKU, DLK1, CHSY3, SLC44A1, ADAM12, MRGPRF, RAMP1, IKBIP, ALDH7A1, NPTN, COL4A2, CCDC80, PDIA4, IL1RAP, DDOST, NCCRP1, PON2, C2CD4A, SERPINH1, EDEM3, PPIC, PRDX4, KIF11, LHFPL6, SMOC2, CENPK, THBS1, CDC50A, SNAI1, PLA2G2A, GSN, TFPI2, DKK3, ITGBL1, SGCB, EFNB2, CALU, HSPA5, MICALL2, LMAN1, SMAP2, HILPDA, APCDD1, HHIPL2, ADAMTS5, CCNB1, GNG2, ACAN, NIM1K, ARRDC3, EFEMP2, TGFBI, SULT1C4, RPN2, SEC61G, FBLN5, A2M, IGDCC4, CSRNP1, ABL1, ITGB2, BST2, DIXDC1, RASD1, GTSE1, CPE, VKORC1, PNMA2, ISLR, SENP5, ECM1, POGLUT2, TMED2, NAGA, DNAJB11, PDIA5, MFAP2, TMED10, GASK1B, KCTD12, ITGA1, OSBPL2, FIBIN, TMEM167A, ATP5MC1, HECTD4, PTGFR, TCTN1, CDK1, EPSTI1, LTBP2, SHCBP1, FKBP7, JUNB, MLEC, BNIP3, MMP13, CTSF, CDC20, ARMH4, PLP2, CKAP4, MFAP5, RSPO2, DPYD, SRGN, PIK3IP1, TNC, SOX9, MLLT11, SLC39A7, SATB1, TMEM98, WSB1, BRIP1, PIM3, SMC5, CST3, TBC1D10A, KIFC1, PLAC9, GGT7, TSPAN9, FOXC2, B4GALT1, CX3CL1, AKR1C2, RNF144B, ERGIC3, FZD9, HSPA2, CHST12, NATD1, FBN2, CPQ, COMP, NUCB1, SELENOP, RGS16, OMD, WNT5A, SLC45A1, RTL8C, HSP90B1, MXD4, SDC3, CCKAR, ARL6IP1, ORC6, TMEM59, SLFN11, ITM2B, C1GALT1C1, DEGS1, HPD, MRAP2, LDHA, CEMIP2, COL5A2, AKAP12, TPST1, DCN, COLEC12, GLT8D2, S1PR3, RRM2, CCNG2, RTN4RL1, MYH11, EDIL3, ASPN, MAN2B2, DEPP1, MIDN, RWDD4, MCTP2, KLF10, FAM20C, C11orf24, PLXNA4, HAPLN1, ID4, PLK1, HEXIM1, MAGEH1, STK17B, REL, ATP6AP2, TACC3, RPP14, TUBA1B, ISM1, PDGFRL, CCL20, ACVRL1, TBXA2R, EBF3, RCN3, ATP2A2, BAIAP2, ETS2, SLC2A1, SLC35D4, SCUBE3, FKBP9, C4orf33, INHBB, RNASE4, UCP2, HSD17B11, PFKFB3, PHETA2, ADAMTS2, CSPG4, OSR2, FAM162A, C2CD4B, ING2, IGFBP2, OSTC, PCOLCE2, FGF1, UST, SURF4, S100A4, PCSK5, SOD3, ACSL4, HACD4, POLR1F, EGFLAM, NFIL3, SCRG1, NTN1, IL6, ID2, RTN2, TFPI, BMP4, IGF2, PRELP, MANSC1, SEMA3C, PRCP, ATRAID, CDKN2C, NECTIN1, BCL3, ARL6IP5, ID1, FAM3C, TNFSF13B, FCER1G, THY1, SLC18B1, ZC3H12A, TNFRSF9, CXCL8, TRAM1, SGMS1, SPOCK1, TK1, CHI3L1, TXNDC5, TROAP, PGRMC2, AQP3, EFNA5, MMP1, CPZ, MGAT1, CXCL6, FBLN1, FGF7, FBLN2, BET1, OLFM2, BZW1, DHCR24, LOXL3, GALNT1, CCNB2, PROCR, PLOD2, PPP1R3C, SSR1, MEST, SMOC1, C1S, RIDA, ANGPTL2, HSPG2, COL7A1, CYP1B1, BIRC5, CFH, LZTFL1, ADAMTS4, MYL6, ELN, SELE, GDF10, HSD11B1, LRIG1, SKP2, ERO1B, SLC9A9, PXMP2, SPINT2, SEC24A, COL14A1, TRIP13, MXRA5, P4HB, LMO4, MFGE8, CCN4, LIMCH1, SLC43A2, MGP, PLPP3, AKR1C1, CRELD2, MCHR1, IBSP, RADIL, NUF2, NEGR1, ADAMTSL1, SPARC, RND1, TRABD2B, FOSL2, LDLRAP1, TUBB2B, SIL1, GLDN, ALDH1B1, NID1, SLC2A12, ANPEP, APLN, STT3B, COL6A1, SSTR2, RABAC1, SSBP3, ITGA11, DPT, ACKR3, OGN, RASSF3, CD40, LBP, IQGAP3, IL32, GSTA4, MAGT1, LGMN, COL4A1, CRISPLD2, SERPINB9, SIRPA, C5AR2, LAP3, LGALS3BP, P4HA2, LAMB3, ELF3, GALNT5, ARSB, PGK1, PLOD1, SDK2, LYNX1, NCEH1, SRPX2, DLL1, CERCAM, SUOX, MSX2, AEBP1, ZFP36L1, PBXIP1, COL1A1, ELL2, ASS1, SSR2, NDRG1, NPTXR, BGN, COL5A1, POFUT4, TUBB2A, LSAMP, BCL2A1, SLC2A10, GOLT1B, C1QTNF6, SKIL, NUCB2, FZD1, GSTM2, SCPEP1, NDP, CA2, IL1B, LGR5, JUP, KLF9, NLN, NTRK2, TGM2, SERPINA1, LOXL2, SDF4, IFT38, SNED1, COL2A1, CHAF1B, ALPL, ZDHHC9, PCDHB5, C1QTNF2, CD248, SLPI, CD81, PLD3, SASH1, OST4, SIK2, APOD, FZD10, SLC25A16, LOXL1, COL12A1, ANOS1, LSP1, MAP3K14, STMP1, TMEM229B, CENPF, SEC23A, GALNT15, ACSL5, ABHD17C, ARSJ, IL23A, CXCL5, HES1, DLX3, GBP4, P3H3, SAT1, TSPAN15, PTN, TRIQK, HAPLN3, RHOB, SMTN, SCG2, SLC30A1, CNTNAP1, C1QTNF1, DZIP1, SERPINA3, BHLHE41, NSF, SCARA3, SLC2A3, C12orf75, FMOD, RDH11, CCDC184, SLC2A5, POGLUT1, HLA-DMA, MEGF10, RNASET2, PIGK, UBE2Q2, MN1, CALM3, CCL7, SELENBP1, PPIB, NREP, IDH2, BHLHE40, CTSO, COL9A3, LGI2, ZCCHC24, C1R, THBS2, CCL8, TMEM119, CXCL12, SPTSSA, ELOVL5, PLBD1, LRPAP1, CYTL1, GNG11, MGAT2, ANGPTL5, CXCL10, PTGIS, INSIG1, UGP2, S100A10, VSIG10L, NPR3, PRRT3, STON1, BRINP1, PTGES, C3, PDIA3, BTG2, RAB30, KPNA2, JAM2, GINM1, ZNF207, TMEM50A, PLAAT4, UBD, ANGPTL4, NEK7, CPXM2, PAM, VASH1, SFRP1, TM4SF1, CHMP1B, ARF4, FAM107B, CYBA, NRIP3, LYVE1, NYNRIN, PRRG1, PCYOX1, PDIA6, TNFRSF11B, CBR3, DAAM1, EFEMP1, CAP2, KCNK6, SVEP1, NRBP2, OAS2, JKAMP, P3H2, C5orf15, SNAI2, NFKBIA, IGIP, CLEC3B, STEAP4, SRSF2, TMEM165, TIMP1, MAGED1, ADAM9, TBC1D8B, C1GALT1, SACK1D, CDCA5, NOS2, SOCS3, TOX, GSTM5, KCNK5, EXT2, PENK, LMCD1, TNF, SSR4, GREM1, IL11RA, CDCA8, CHI3L2, BPNT2, PTGS2, TRIB2, PTGIR, CD9, IFITM2, ZFP36, ECRG4, RPN1, MUC1, TMEM45A, STMN1, PAIP2, COL5A3, RBP4, SERF2, CDON, ENPP1, COL6A3, BMPER, VCAN, FGL2, CCL5, STK32B, CMKLR1, ABHD14A, ST3GAL5, YIPF5, CXCL2, PDK3, ATRN, LGALS1, CILP, HS6ST1, LRP1, ARL2BP, PRRC1, PCSK1, TMT1A, JAK3, NR4A2, RGS3, CYP27C1, MB21D2, COPG1, MEIS1, GPC4, MSRB3, RNF122, CCL2, PTGFRN, CDH11, HSPB7, ALOX15B, NUCKS1, TUBA1A, MKI67, LIFR, EPHB3, HTRA1, COL8A1, GGH, SEC24D, SYT12, NAMPT, FKBP14, CEP55, CXCL1, CLIC3, CHSY1, TMEM59L, PDE4B, ARSA, FSTL1, FKBP11, LUM, TOP2A, TAGLN, PKNOX2, GFPT2, PIGS, SUSD2, DNAJC3, ADAMTS1, P3H1, SNCG, ALDH3A1, CXCL3, SERPING1, MSN, ITFG1, GREM2, SAA1, PCOLCE, COL3A1, OLFML3, MEOX2, COL16A1, SERPINF1, G0S2, ZFX, CRABP2, COL11A1, B3GNT7, P4HA1, CHRNB1, EPHX1, SSC5D, CD82, CP, AIRE, NRN1, MPZL1, FBN1, PCSK7, BIRC3, NR4A1, TMED3, NFKBIZ, SERPINI1, ARLN, LAG3, COL8A2, SERPINA5, HAS2, CCDC126, MX2, GPC6, P2RY6, MDFIC, C1orf198, SNRNP48, GALNT16, LMAN2, SDC2, GFRA1, TCTN3, STC1, FRZB, P4HA3, CAT, SNURF, ERP44, GAS1, CHID1, MFAP4, LRP5, PLCE1, TMED9, PLPP1, TMEM214, TCF19, TXNDC15, STAC2, LY6E, IGFBP5, ZNF503, TGFB3, ITGB1, EMILIN1, SIX2, HTRA3, OS9, CDO1, COL1A2, IGFBP7, PLAT, CILP2, GALNT2, CSRP1, SHROOM2, CDK18, LAMB2, NQO1, CA9, SLC16A3, MRC2, FZD7, KCNE4, TP53INP2, MANF, PDZD2, MNMIP1, IGFBP4, DDX3X, CALR, PSMG2, ANKH, SDC4, MGAT5, PLAU, SH3BGRL, PDE7B, KDELR2, ID3, ADIRF
Column: FEB4-7-187-s003.xls-HC3_HC4_cds_exp_down-gene
Caption: Table S2. Differentially expressed mRNA transcripts as per cuffdiff analyses of RNA‐Sequencing data  Click here for additional data file

Genes (465): CFAP298, UBXN1, MMP14, ZNHIT2, WDR18, ITGA3, NPM1, ZHX2, HMGA2, CITED2, KHDRBS3, SESN2, EGR1, AEN, CEBPG, PTPRU, EHD3, PNPLA6, SERPINB6, NUPR1, FOXRED2, AHNAK2, PLD6, PLEKHO1, DHRS3, RRS1, MKNK2, ATIC, MYLIP, PHF3, SRGAP1, AVL9, WASL, PPP2R1A, HSPBAP1, SGF29, EXOSC4, TRIB3, NCKAP1, CAMKK1, CARD10, RAB3IL1, AGT, NDUFB9, OSGIN1, ADM2, MME, NARS1, ITPR3, CDC42EP1, RAB32, GOSR1, FNIP1, ZNF622, KCNG1, PARD6A, IFRD2, PCK2, TRIM11, FIG4, TRMO, PIK3R2, RSL1D1, TRAPPC2L, STC2, UTP25, CHCHD3, SEMA5A, TRMT1, ORAI1, CHDH, TTC1, MRPS18B, HIP1R, MRPL46, CEMP1, BCAR3, CCDC22, GET3, PYGB, NFATC1, STEAP3, GALM, H1-10, BEX4, CLN3, HMGA1, FASN, TRIM47, BOLA1, FAM50A, PPARG, RALA, ATP6V1F, SF3B2, WDR45, RND3, NRROS, SLF2, NMB, HOXA7, GAMT, ATP6V1C1, IKBKB, ATP6V1B2, IRAK1, SCAND1, GIT1, TOMM34, GNPDA1, GRAMD4, ADISSP, RAB7A, BLVRB, RPP38, RAB33A, H1-0, RP9, DISP1, NPC1, BCL2, STK24, GTF2H1, MRTO4, GSDME, NCR3LG1, FAM167B, SPSB1, MYO1E, MCOLN1, IL17RA, CLIP4, ATG101, PNPLA4, ZNF592, NR1D1, EPHA2, CDKN2B, DVL1, KRTAP2-3, RMND1, SMCR8, SLC6A8, RENBP, KRT86, RNF187, WTIP, KLF11, MAP1S, VAT1, CLDN1, EPRS1, GCC1, FBXO10, PSIP1, ADRM1, C1orf115, MRPL37, SFRP4, ZNF593, ESM1, BIN1, RPL37A, GPX1, SLC7A1, WBP2, FANCE, SIPA1L3, SAMD1, ZNF184, MRPL38, TPRG1L, RBPMS, GTF2IRD2, ASNS, DCTN1, PLK2, VEGFC, DPH5, SH2D5, GDF15, MRPL2, CLCN7, ZNF207, GET4, FGD4, AATF, WDR43, VASN, KDSR, SLC7A11, VEGFB, GDNF, CTSK, KLF13, GADD45GIP1, NOP10, CERT1, CYSTM1, SPRING1, CLIP2, MNT, DDIT3, DUSP23, EIF3D, UHMK1, UBL4A, CEP135, PEPD, UBE2E1, LONRF1, METTL13, MBOAT7, GADD45A, ZNF768, NDUFAF2, MGLL, RPP25, PSAT1, IRS2, CMKLR2, PACSIN3, MIEN1, ANP32B, SACK1G, PARVB, RPL36, PHLDA1, ADM, FKBP4, PPP1R18, ZBTB40, BASP1, MAFB, NHP2, RANGAP1, MTSS1, IFRD1, MACIR, RPUSD2, IDH1, SQSTM1, GPX4, SVIL, RITA1, MRPL57, FGF5, GLRX2, NACA, ZDHHC1, RETREG2, ARHGAP1, LRRC23, H2AZ1, TTLL12, HABP4, NUAK1, KLHL21, TTLL1, LARS1, AK9, TARS1, SRXN1, SMG9, GOT1, FLNC, SLCO4A1, OSR1, STX10, RBFOX2, NTN4, CARS1, TBKBP1, HSPA9, MRPS15, VAC14, EXOC3, RAD54L2, SNX8, ATP13A1, HS1BP3, ARHGAP31, ATG13, RPS28, IL12A, SHC2, COQ8A, FNDC4, TMEM38B, PMAIP1, MYC, RPL35, GSTO1, NUDT14, CCRL2, ABHD8, YBX1, VPS11, SMYD5, WASHC5, DGKI, SPX, PHGDH, CYTH3, PPP1R15A, AVEN, ARNT2, RBPMS2, ARHGAP10, IRX6, STRADB, SLC35E4, ABHD4, ARMC10, DHODH, BTBD2, GALNT6, MAP2K2, LAS1L, ANKS6, AGAP3, BYSL, STK10, ZNF703, HHIPL1, FN3K, AURKAIP1, SLC1A5, MMP15, SLC35F6, MACROD1, VPS37B, RFNG, PTGES2, ECH1, RPS27, SERPINB8, RHOD, DIRAS1, XAB2, CHAC1, SCD, KCNJ2, SPHK1, ODC1, RSL24D1, PPP2R5D, PHLPP1, XPOT, TRMT6, SLC38A1, GATA6, MAF, U2SURP, NABP2, CEP57, NIBAN1, CBS, ERP29, SNRPC, RRAGD, ZNF319, PYGO2, DBN1, MID1IP1, GHITM, KIF1C, CCDC86, AMIGO2, IK, CAPG, RPL19, TNFRSF12A, DIAPH2, CERK, PPP1R26, AKAP1, TRIM28, HGS, MRAS, PKN1, EIF4EBP1, CTHRC1, SLC3A2, NDUFS8, DKK1, YARS1, GRPEL2, ATP6V1H, HINT2, SYT7, CCDC92, ZNF282, KRTAP1-5, SSRP1, SMIM29, CCDC124, EIF2S2, NDUFAF8, AJUBA, DSE, RRP15, ATP2B1, SH3PXD2B, ANKRD1, ABCA1, ABCA3, PLCD3, EEIG1, SLFN5, ZNF358, ARL4C, RNH1, PRPF19, COPS6, NOP16, HLX, LIN37, TFAP4, ATF6B, GCLC, TBC1D2, FAHD1, IRF2BP1, DPP4, ULBP1, GPNMB, ANKRD33B, CTSH, DNLZ, TMEM250, ZFPM1, CLIP1, HOXA11, IER2, MON1A, GPATCH8, PCGF2, MAPKAPK3, FOSL1, FTL, UAP1L1, UBR4, JUN, RSPO3, SLC31A2, TGFBRAP1, UPP1, ZNF408, CELSR1, TIMM44, GDF5, CYGB, ARL2, ZCCHC14, HK1, LURAP1L, MSANTD3, EBNA1BP2, STARD8, PPP1R14B, CDK4, PDCL3, PGAP6, FBLIM1
Column: FEB4-7-187-s003.xls-HC3_HC4_cds_exp_up-gene
Caption: Table S2. Differentially expressed mRNA transcripts as per cuffdiff analyses of RNA‐Sequencing data  Click here for additional data file

Paper: PMC5292663 (part 2 of 2)
